Paper: PMC11267516
Gene lists read by software from the paper's tables and supplementary files (Rummagene). Names were converted to human gene symbols, whatever the organism studied; row order is not kept.

Column: Data_Sheet_2.pdf-9-Unnamed_0
Genes (7): RPS21 RPS23 RPS24 RPS25 RPS26 RPS27 RPS28
